Gene lists read by software from the paper's tables and supplementary files (Rummagene). Names were converted to human gene symbols, whatever the organism studied; row order is not kept.

Genes (9): CALR, FBXO48, KATNAL1, LRCH4, MAPK12, PARD3B, SEPHS2, STK32C, ZNF680
Column: 41375_2022_1508_MOESM1_ESM.xlsx-Supplementary_Table_1-Unnamed_457
Caption: Here, we first confirm that the upregulated genes of the RUNX**1**  Supplementary Tables 1 to 7

Genes (8): ABO, BTG2, C1orf232, EXD1, GALE, RIPOR2, SMOX, ZBTB49
Column: 41375_2022_1508_MOESM1_ESM.xlsx-Supplementary_Table_1-Unnamed_458
Caption: Here, we first confirm that the upregulated genes of the RUNX**1**  Supplementary Tables 1 to 7

Genes (8): ABHD18, HEXIM2, HMGN4, IRF2, LCN2, PIGB, RBMS2, TRAPPC10
Column: 41375_2022_1508_MOESM1_ESM.xlsx-Supplementary_Table_1-Unnamed_459
Caption: Here, we first confirm that the upregulated genes of the RUNX**1**  Supplementary Tables 1 to 7

Genes (8): KBTBD11, LGR6, MKNK2, OVCA2, SPX, STARD4, WDR54, ZNF396
Column: 41375_2022_1508_MOESM1_ESM.xlsx-Supplementary_Table_1-Unnamed_460
Caption: Here, we first confirm that the upregulated genes of the RUNX**1**  Supplementary Tables 1 to 7

Genes (8): GBGT1, ITGB7, MYO1C, PF4, PPP1R3E, SCYL1, SPATA24, ZNF584
Column: 41375_2022_1508_MOESM1_ESM.xlsx-Supplementary_Table_1-Unnamed_461
Caption: Here, we first confirm that the upregulated genes of the RUNX**1**  Supplementary Tables 1 to 7

Genes (8): C9orf78, CCDC157, CTSW, EML1, MAGEF1, SCPEP1, SPATA2L, ST6GAL2
Column: 41375_2022_1508_MOESM1_ESM.xlsx-Supplementary_Table_1-Unnamed_462
Caption: Here, we first confirm that the upregulated genes of the RUNX**1**  Supplementary Tables 1 to 7

Genes (8): C14orf93, CENPX, EME2, GRB2, SMIM35, STAC, TMEM88, ZNF701
Column: 41375_2022_1508_MOESM1_ESM.xlsx-Supplementary_Table_1-Unnamed_463
Caption: Here, we first confirm that the upregulated genes of the RUNX**1**  Supplementary Tables 1 to 7

Genes (8): ARPC4, CCDC106, F11R, NDUFA12, PROC, SLC44A5, UNG, ZNRD2
Column: 41375_2022_1508_MOESM1_ESM.xlsx-Supplementary_Table_1-Unnamed_464
Caption: Here, we first confirm that the upregulated genes of the RUNX**1**  Supplementary Tables 1 to 7

Genes (8): CALCOCO1, HCK, HK2, INSIG2, NPAS4, PBX1, UBE2M, VSIR
Column: 41375_2022_1508_MOESM1_ESM.xlsx-Supplementary_Table_1-Unnamed_465
Caption: Here, we first confirm that the upregulated genes of the RUNX**1**  Supplementary Tables 1 to 7

Genes (8): ARPC4-TTLL3, BEX1, C12orf57, MRPL53, NAGLU, PSMF1, RBM17, SACS
Column: 41375_2022_1508_MOESM1_ESM.xlsx-Supplementary_Table_1-Unnamed_466
Caption: Here, we first confirm that the upregulated genes of the RUNX**1**  Supplementary Tables 1 to 7

Genes (8): CIAO2B, FERD3L, LENG9, SH2D3C, TM7SF2, TRPC6, USP53, ZNF414
Column: 41375_2022_1508_MOESM1_ESM.xlsx-Supplementary_Table_1-Unnamed_467
Caption: Here, we first confirm that the upregulated genes of the RUNX**1**  Supplementary Tables 1 to 7

Genes (8): ABHD17A, ATP2C2, FAT1, FBXW2, LNPEP, OSCP1, STOML1, ZNF524
Column: 41375_2022_1508_MOESM1_ESM.xlsx-Supplementary_Table_1-Unnamed_468
Caption: Here, we first confirm that the upregulated genes of the RUNX**1**  Supplementary Tables 1 to 7

Genes (7): CDH9, CTDNEP1, GPSM3, STX3, THOC1, TOX2, TSSK4
Column: 41375_2022_1508_MOESM1_ESM.xlsx-Supplementary_Table_1-Unnamed_469
Caption: Here, we first confirm that the upregulated genes of the RUNX**1**  Supplementary Tables 1 to 7

Genes (7): C19orf25, ELP5, F12, GDF10, RNF19B, SEC22C, TM9SF2
Column: 41375_2022_1508_MOESM1_ESM.xlsx-Supplementary_Table_1-Unnamed_470
Caption: Here, we first confirm that the upregulated genes of the RUNX**1**  Supplementary Tables 1 to 7

Genes (6): CARD11, CHAF1A, H2BC6, HDGF, SEC14L1, UCKL1
Column: 41375_2022_1508_MOESM1_ESM.xlsx-Supplementary_Table_1-Unnamed_471
Caption: Here, we first confirm that the upregulated genes of the RUNX**1**  Supplementary Tables 1 to 7

Genes (6): AHSA1, MYG1, PRIMA1, PSMA6, TNFRSF14, TXN2
Column: 41375_2022_1508_MOESM1_ESM.xlsx-Supplementary_Table_1-Unnamed_472
Caption: Here, we first confirm that the upregulated genes of the RUNX**1**  Supplementary Tables 1 to 7

Genes (6): ATG7, EDEM2, HENMT1, IRF9, NAA80, POLG2
Column: 41375_2022_1508_MOESM1_ESM.xlsx-Supplementary_Table_1-Unnamed_473
Caption: Here, we first confirm that the upregulated genes of the RUNX**1**  Supplementary Tables 1 to 7

Genes (6): C10orf105, CHP1, HYAL3, NEURL1B, SAMD11, U2AF1L4
Column: 41375_2022_1508_MOESM1_ESM.xlsx-Supplementary_Table_1-Unnamed_474
Caption: Here, we first confirm that the upregulated genes of the RUNX**1**  Supplementary Tables 1 to 7

Genes (6): DNAAF8, HAGHL, MTIF3, NDUFA3, SF3A1, TBL2
Column: 41375_2022_1508_MOESM1_ESM.xlsx-Supplementary_Table_1-Unnamed_475
Caption: Here, we first confirm that the upregulated genes of the RUNX**1**  Supplementary Tables 1 to 7

Genes (6): FBXL19, HLA-DOA, PPM1M, STX1A, TBX6, ZNF324B
Column: 41375_2022_1508_MOESM1_ESM.xlsx-Supplementary_Table_1-Unnamed_476
Caption: Here, we first confirm that the upregulated genes of the RUNX**1**  Supplementary Tables 1 to 7

Genes (5): GPAA1, H3C7, QTGAL, SLC27A5, UBL5
Column: 41375_2022_1508_MOESM1_ESM.xlsx-Supplementary_Table_1-Unnamed_477
Caption: Here, we first confirm that the upregulated genes of the RUNX**1**  Supplementary Tables 1 to 7

Genes (5): BRMS1, FGD3, RHOT2, YBX2, ZNF302
Column: 41375_2022_1508_MOESM1_ESM.xlsx-Supplementary_Table_1-Unnamed_478
Caption: Here, we first confirm that the upregulated genes of the RUNX**1**  Supplementary Tables 1 to 7

Genes (5): CRLF2, NAT14, NEMP1, WDR77, ZBTB5
Column: 41375_2022_1508_MOESM1_ESM.xlsx-Supplementary_Table_1-Unnamed_479
Caption: Here, we first confirm that the upregulated genes of the RUNX**1**  Supplementary Tables 1 to 7

Genes (5): AP4M1, H2BC9, OSCAR, SPEN, ZFP62
Column: 41375_2022_1508_MOESM1_ESM.xlsx-Supplementary_Table_1-Unnamed_480
Caption: Here, we first confirm that the upregulated genes of the RUNX**1**  Supplementary Tables 1 to 7

Genes (5): ACRBP, CHCHD2, CORO1A, PSENEN, RPL35A
Column: 41375_2022_1508_MOESM1_ESM.xlsx-Supplementary_Table_1-Unnamed_481
Caption: Here, we first confirm that the upregulated genes of the RUNX**1**  Supplementary Tables 1 to 7

Genes (5): GNAI1, HES5, PSPH, S100P, VCP
Column: 41375_2022_1508_MOESM1_ESM.xlsx-Supplementary_Table_1-Unnamed_482
Caption: Here, we first confirm that the upregulated genes of the RUNX**1**  Supplementary Tables 1 to 7

Genes (5): ACAT2, DDA1, H2AC4, RETREG3, TUBGCP2
Column: 41375_2022_1508_MOESM1_ESM.xlsx-Supplementary_Table_1-Unnamed_483
Caption: Here, we first confirm that the upregulated genes of the RUNX**1**  Supplementary Tables 1 to 7

Genes (5): CCDC78, PHTF2, PI4KB, RNPEP, SMARCD3
Column: 41375_2022_1508_MOESM1_ESM.xlsx-Supplementary_Table_1-Unnamed_484
Caption: Here, we first confirm that the upregulated genes of the RUNX**1**  Supplementary Tables 1 to 7

Genes (5): DOHH, GALT, LAIR1, LRRC25, METTL23
Column: 41375_2022_1508_MOESM1_ESM.xlsx-Supplementary_Table_1-Unnamed_485
Caption: Here, we first confirm that the upregulated genes of the RUNX**1**  Supplementary Tables 1 to 7

Genes (5): GTPBP10, JMJD6, MAD1L1, PKMYT1, SRPK2
Column: 41375_2022_1508_MOESM1_ESM.xlsx-Supplementary_Table_1-Unnamed_486
Caption: Here, we first confirm that the upregulated genes of the RUNX**1**  Supplementary Tables 1 to 7

Genes (5): CCND3, FOSL1, MTCL2, POLG, TOB1
Column: 41375_2022_1508_MOESM1_ESM.xlsx-Supplementary_Table_1-Unnamed_487
Caption: Here, we first confirm that the upregulated genes of the RUNX**1**  Supplementary Tables 1 to 7

Genes (5): ATP6V1B2, BRMS1, CNOT12, GPR137, SLC48A1
Column: 41375_2022_1508_MOESM1_ESM.xlsx-Supplementary_Table_1-Unnamed_488
Caption: Here, we first confirm that the upregulated genes of the RUNX**1**  Supplementary Tables 1 to 7

Genes (5): CBR3, PDP1, SDHAF1, SH3GL1, TMEM115
Column: 41375_2022_1508_MOESM1_ESM.xlsx-Supplementary_Table_1-Unnamed_489
Caption: Here, we first confirm that the upregulated genes of the RUNX**1**  Supplementary Tables 1 to 7

Genes (5): KDM8, MRPL16, RAB5IF, SAR1A, ZBTB2
Column: 41375_2022_1508_MOESM1_ESM.xlsx-Supplementary_Table_1-Unnamed_490
Caption: Here, we first confirm that the upregulated genes of the RUNX**1**  Supplementary Tables 1 to 7

Genes (5): AGER, ANKS3, ARHGEF1, PLA2G15, TBL3
Column: 41375_2022_1508_MOESM1_ESM.xlsx-Supplementary_Table_1-Unnamed_491
Caption: Here, we first confirm that the upregulated genes of the RUNX**1**  Supplementary Tables 1 to 7

Genes (5): KISS1R, PCYT2, SOD2, TLCD2, ZNF593
Column: 41375_2022_1508_MOESM1_ESM.xlsx-Supplementary_Table_1-Unnamed_492
Caption: Here, we first confirm that the upregulated genes of the RUNX**1**  Supplementary Tables 1 to 7

Genes (5): CRB2, DNAJC4, HSDL1, PPOX, TRAF6
Column: 41375_2022_1508_MOESM1_ESM.xlsx-Supplementary_Table_1-Unnamed_493
Caption: Here, we first confirm that the upregulated genes of the RUNX**1**  Supplementary Tables 1 to 7

Genes (5): KIFBP, MISP3, PRKCQ, RPL41, RPS2
Column: 41375_2022_1508_MOESM1_ESM.xlsx-Supplementary_Table_1-Unnamed_494
Caption: Here, we first confirm that the upregulated genes of the RUNX**1**  Supplementary Tables 1 to 7

Genes (5): AMPD3, BCL9L, DTNBP1, MGAT1, SLC48A1
Column: 41375_2022_1508_MOESM1_ESM.xlsx-Supplementary_Table_1-Unnamed_495
Caption: Here, we first confirm that the upregulated genes of the RUNX**1**  Supplementary Tables 1 to 7

Genes (5): CSNK1D, DNAAF1, DYNLT5, GRIN2D, MUC1
Column: 41375_2022_1508_MOESM1_ESM.xlsx-Supplementary_Table_1-Unnamed_496
Caption: Here, we first confirm that the upregulated genes of the RUNX**1**  Supplementary Tables 1 to 7

Genes (5): CRYBA4, GATAD2A, MSH5, RPRD1A, VAMP8
Column: 41375_2022_1508_MOESM1_ESM.xlsx-Supplementary_Table_1-Unnamed_497
Caption: Here, we first confirm that the upregulated genes of the RUNX**1**  Supplementary Tables 1 to 7

Genes (5): FNDC11, LIN37, MGAT1, SLC39A6, SYNE3
Column: 41375_2022_1508_MOESM1_ESM.xlsx-Supplementary_Table_1-Unnamed_498
Caption: Here, we first confirm that the upregulated genes of the RUNX**1**  Supplementary Tables 1 to 7

Genes (5): DMC1, EHBP1L1, GNG14, RUNX1, SPAG1
Column: 41375_2022_1508_MOESM1_ESM.xlsx-Supplementary_Table_1-Unnamed_499
Caption: Here, we first confirm that the upregulated genes of the RUNX**1**  Supplementary Tables 1 to 7

Genes (5): FLAD1, KAZALD1, RASSF7, RNF139, SH3TC1
Column: 41375_2022_1508_MOESM1_ESM.xlsx-Supplementary_Table_1-Unnamed_500
Caption: Here, we first confirm that the upregulated genes of the RUNX**1**  Supplementary Tables 1 to 7

Genes (5): DENND3, HCFC1R1, LMNTD2, SLC25A45, ZNF207
Column: 41375_2022_1508_MOESM1_ESM.xlsx-Supplementary_Table_1-Unnamed_501
Caption: Here, we first confirm that the upregulated genes of the RUNX**1**  Supplementary Tables 1 to 7

Genes (5): BST2, EEF1AKMT4-ECE2, NPAS2, TXLNA, VASH1
Column: 41375_2022_1508_MOESM1_ESM.xlsx-Supplementary_Table_1-Unnamed_502
Caption: Here, we first confirm that the upregulated genes of the RUNX**1**  Supplementary Tables 1 to 7

Genes (5): LGMN, MATCAP2, MFSD12, SCYL1, SGTA
Column: 41375_2022_1508_MOESM1_ESM.xlsx-Supplementary_Table_1-Unnamed_503
Caption: Here, we first confirm that the upregulated genes of the RUNX**1**  Supplementary Tables 1 to 7

Genes (5): ASXL1, CCNI, FAM111A, MVB12A, PIN1
Column: 41375_2022_1508_MOESM1_ESM.xlsx-Supplementary_Table_1-Unnamed_504
Caption: Here, we first confirm that the upregulated genes of the RUNX**1**  Supplementary Tables 1 to 7

Genes (5): GSK3A, ITGAL, ITPR3, KCNA6, PRKAG1
Column: 41375_2022_1508_MOESM1_ESM.xlsx-Supplementary_Table_1-Unnamed_505
Caption: Here, we first confirm that the upregulated genes of the RUNX**1**  Supplementary Tables 1 to 7

Genes (5): LTA, S100A4, TCN1, TMEM179B, ZC3HAV1L
Column: 41375_2022_1508_MOESM1_ESM.xlsx-Supplementary_Table_1-Unnamed_506
Caption: Here, we first confirm that the upregulated genes of the RUNX**1**  Supplementary Tables 1 to 7

Genes (5): DUSP6, ITGA6, OR1F1, PDXK, ZNHIT2
Column: 41375_2022_1508_MOESM1_ESM.xlsx-Supplementary_Table_1-Unnamed_507
Caption: Here, we first confirm that the upregulated genes of the RUNX**1**  Supplementary Tables 1 to 7

Genes (5): C17orf75, DOT1L, GCHFR, HIC1, PTX3
Column: 41375_2022_1508_MOESM1_ESM.xlsx-Supplementary_Table_1-Unnamed_508
Caption: Here, we first confirm that the upregulated genes of the RUNX**1**  Supplementary Tables 1 to 7

Genes (5): CORO6, EEF1AKMT4, JTB, MBOAT4, MXRA8
Column: 41375_2022_1508_MOESM1_ESM.xlsx-Supplementary_Table_1-Unnamed_509
Caption: Here, we first confirm that the upregulated genes of the RUNX**1**  Supplementary Tables 1 to 7

Genes (5): CHEK2, H2BC18, KLRC4-KLRK1, PYCR1, ZNF692
Column: 41375_2022_1508_MOESM1_ESM.xlsx-Supplementary_Table_1-Unnamed_510
Caption: Here, we first confirm that the upregulated genes of the RUNX**1**  Supplementary Tables 1 to 7

Genes (5): CCDC142, KIFC1, MYPOP, TBC1D10C, TIMM17A
Column: 41375_2022_1508_MOESM1_ESM.xlsx-Supplementary_Table_1-Unnamed_511
Caption: Here, we first confirm that the upregulated genes of the RUNX**1**  Supplementary Tables 1 to 7

Genes (5): GLOD4, NDUFAF3, RCN3, SH2D6, WIZ
Column: 41375_2022_1508_MOESM1_ESM.xlsx-Supplementary_Table_1-Unnamed_512
Caption: Here, we first confirm that the upregulated genes of the RUNX**1**  Supplementary Tables 1 to 7

Genes (5): H4C4, MAPK8IP3, PARD6A, SLC22A23, TNIP1
Column: 41375_2022_1508_MOESM1_ESM.xlsx-Supplementary_Table_1-Unnamed_513
Caption: Here, we first confirm that the upregulated genes of the RUNX**1**  Supplementary Tables 1 to 7

Genes (5): ATP2A3, ELP2, ENTREP3, POLG2, ZKSCAN8
Column: 41375_2022_1508_MOESM1_ESM.xlsx-Supplementary_Table_1-Unnamed_514
Caption: Here, we first confirm that the upregulated genes of the RUNX**1**  Supplementary Tables 1 to 7

Genes (5): ACD, ANTKMT, EWSR1, NHERF1, PSTPIP1
Column: 41375_2022_1508_MOESM1_ESM.xlsx-Supplementary_Table_1-Unnamed_515
Caption: Here, we first confirm that the upregulated genes of the RUNX**1**  Supplementary Tables 1 to 7

Genes (5): FIZ1, JUND, SERF2, SERPINE2, TM7SF2
Column: 41375_2022_1508_MOESM1_ESM.xlsx-Supplementary_Table_1-Unnamed_516
Caption: Here, we first confirm that the upregulated genes of the RUNX**1**  Supplementary Tables 1 to 7

Genes (5): CROCC, TRIP6, TRMT1, VSIG10L, ZNF706
Column: 41375_2022_1508_MOESM1_ESM.xlsx-Supplementary_Table_1-Unnamed_517
Caption: Here, we first confirm that the upregulated genes of the RUNX**1**  Supplementary Tables 1 to 7

Genes (5): ATN1, EIF1, TLK1, TNRC18, WBP2
Column: 41375_2022_1508_MOESM1_ESM.xlsx-Supplementary_Table_1-Unnamed_518
Caption: Here, we first confirm that the upregulated genes of the RUNX**1**  Supplementary Tables 1 to 7

Genes (5): CLDND2, DRC10, MRPS31, PHC2, ZNF865
Column: 41375_2022_1508_MOESM1_ESM.xlsx-Supplementary_Table_1-Unnamed_519
Caption: Here, we first confirm that the upregulated genes of the RUNX**1**  Supplementary Tables 1 to 7

Genes (5): CRBN, DNMT1, MRM3, S1PR4, TMED4
Column: 41375_2022_1508_MOESM1_ESM.xlsx-Supplementary_Table_1-Unnamed_520
Caption: Here, we first confirm that the upregulated genes of the RUNX**1**  Supplementary Tables 1 to 7

Genes (5): CDK4, GOLGA3, MYL4, STXBP5, ZNF511
Column: 41375_2022_1508_MOESM1_ESM.xlsx-Supplementary_Table_1-Unnamed_521
Caption: Here, we first confirm that the upregulated genes of the RUNX**1**  Supplementary Tables 1 to 7

Genes (5): CLP1, CXCL8, LPIN2, LTC4S, RAG1
Column: 41375_2022_1508_MOESM1_ESM.xlsx-Supplementary_Table_1-Unnamed_522
Caption: Here, we first confirm that the upregulated genes of the RUNX**1**  Supplementary Tables 1 to 7

Genes (5): ACTR2, BEST2, NACC1, TADA3, TMEM179B
Column: 41375_2022_1508_MOESM1_ESM.xlsx-Supplementary_Table_1-Unnamed_523
Caption: Here, we first confirm that the upregulated genes of the RUNX**1**  Supplementary Tables 1 to 7

Genes (5): DCAF15, NAB2, PHB2, STAU2, TIPIN
Column: 41375_2022_1508_MOESM1_ESM.xlsx-Supplementary_Table_1-Unnamed_524
Caption: Here, we first confirm that the upregulated genes of the RUNX**1**  Supplementary Tables 1 to 7

Genes (5): ABHD11, DPEP2, GLI1, POLR2G, SF3B4
Column: 41375_2022_1508_MOESM1_ESM.xlsx-Supplementary_Table_1-Unnamed_525
Caption: Here, we first confirm that the upregulated genes of the RUNX**1**  Supplementary Tables 1 to 7

Genes (5): C12orf57, HNRNPUL1, OXSM, RAB14, TTC31
Column: 41375_2022_1508_MOESM1_ESM.xlsx-Supplementary_Table_1-Unnamed_526
Caption: Here, we first confirm that the upregulated genes of the RUNX**1**  Supplementary Tables 1 to 7

Genes (5): ADPRS, NMRAL1, TESPA1, TMBIM6, ZNF696
Column: 41375_2022_1508_MOESM1_ESM.xlsx-Supplementary_Table_1-Unnamed_527
Caption: Here, we first confirm that the upregulated genes of the RUNX**1**  Supplementary Tables 1 to 7

Genes (5): FLOT1, NFKB2, PNPLA2, RTKN, ZNF689
Column: 41375_2022_1508_MOESM1_ESM.xlsx-Supplementary_Table_1-Unnamed_528
Caption: Here, we first confirm that the upregulated genes of the RUNX**1**  Supplementary Tables 1 to 7

Genes (5): CAP1, FBXW9, HMOX2, NHERF1, SLC3A2
Column: 41375_2022_1508_MOESM1_ESM.xlsx-Supplementary_Table_1-Unnamed_529
Caption: Here, we first confirm that the upregulated genes of the RUNX**1**  Supplementary Tables 1 to 7

Genes (5): ACAT2, NAPB, RIN2, TAF10, THOC6
Column: 41375_2022_1508_MOESM1_ESM.xlsx-Supplementary_Table_1-Unnamed_530
Caption: Here, we first confirm that the upregulated genes of the RUNX**1**  Supplementary Tables 1 to 7

Genes (5): AOPEP, KCNA2, LKAAEAR1, SHC1, SNUPN
Column: 41375_2022_1508_MOESM1_ESM.xlsx-Supplementary_Table_1-Unnamed_531
Caption: Here, we first confirm that the upregulated genes of the RUNX**1**  Supplementary Tables 1 to 7

Genes (5): ANLN, CLDN9, RAB15, SOD2, WDR24
Column: 41375_2022_1508_MOESM1_ESM.xlsx-Supplementary_Table_1-Unnamed_532
Caption: Here, we first confirm that the upregulated genes of the RUNX**1**  Supplementary Tables 1 to 7

Genes (5): ALG12, DDX5, GCDH, NOTUM, PSMC6
Column: 41375_2022_1508_MOESM1_ESM.xlsx-Supplementary_Table_1-Unnamed_533
Caption: Here, we first confirm that the upregulated genes of the RUNX**1**  Supplementary Tables 1 to 7

Genes (5): ARHGDIB, HCST, PLCXD1, RFESD, WDR74
Column: 41375_2022_1508_MOESM1_ESM.xlsx-Supplementary_Table_1-Unnamed_534
Caption: Here, we first confirm that the upregulated genes of the RUNX**1**  Supplementary Tables 1 to 7

Genes (5): NCLN, NOXA1, SCRN2, TAF8, ZBED5
Column: 41375_2022_1508_MOESM1_ESM.xlsx-Supplementary_Table_1-Unnamed_535
Caption: Here, we first confirm that the upregulated genes of the RUNX**1**  Supplementary Tables 1 to 7

Genes (5): NAPSA, PANK4, PLIN3, TLN1, TREML2
Column: 41375_2022_1508_MOESM1_ESM.xlsx-Supplementary_Table_1-Unnamed_536
Caption: Here, we first confirm that the upregulated genes of the RUNX**1**  Supplementary Tables 1 to 7

Genes (5): ARHGAP4, BTBD2, EXOC7, ICAM3, ZNF416
Column: 41375_2022_1508_MOESM1_ESM.xlsx-Supplementary_Table_1-Unnamed_537
Caption: Here, we first confirm that the upregulated genes of the RUNX**1**  Supplementary Tables 1 to 7

Genes (5): ANAPC11, ATP5PB, EIF1AD, H1-1, TNFRSF1B
Column: 41375_2022_1508_MOESM1_ESM.xlsx-Supplementary_Table_1-Unnamed_538
Caption: Here, we first confirm that the upregulated genes of the RUNX**1**  Supplementary Tables 1 to 7

Genes (5): ALYREF, CDS2, RSBN1, SIVA1, TOMM40L
Column: 41375_2022_1508_MOESM1_ESM.xlsx-Supplementary_Table_1-Unnamed_539
Caption: Here, we first confirm that the upregulated genes of the RUNX**1**  Supplementary Tables 1 to 7

Genes (5): ADIPOR1, SH3BGRL3, TRAM2, ZNF142, ZNF79
Column: 41375_2022_1508_MOESM1_ESM.xlsx-Supplementary_Table_1-Unnamed_540
Caption: Here, we first confirm that the upregulated genes of the RUNX**1**  Supplementary Tables 1 to 7

Genes (5): AVP, RRP1, SRGN, STK32B, SYVN1
Column: 41375_2022_1508_MOESM1_ESM.xlsx-Supplementary_Table_1-Unnamed_541
Caption: Here, we first confirm that the upregulated genes of the RUNX**1**  Supplementary Tables 1 to 7

Genes (5): CAPG, CHCHD2, EBP, GMEB2, NCBP3
Column: 41375_2022_1508_MOESM1_ESM.xlsx-Supplementary_Table_1-Unnamed_542
Caption: Here, we first confirm that the upregulated genes of the RUNX**1**  Supplementary Tables 1 to 7

Genes (5): PEX11B, PSTPIP1, RAB11B, TIGAR, TPCN1
Column: 41375_2022_1508_MOESM1_ESM.xlsx-Supplementary_Table_1-Unnamed_543
Caption: Here, we first confirm that the upregulated genes of the RUNX**1**  Supplementary Tables 1 to 7

Genes (5): DEF6, EMG1, FZR1, GLI4, ZNF497
Column: 41375_2022_1508_MOESM1_ESM.xlsx-Supplementary_Table_1-Unnamed_544
Caption: Here, we first confirm that the upregulated genes of the RUNX**1**  Supplementary Tables 1 to 7

Genes (5): ARHGEF7, DSTYK, LRRC56, RAB37, SH3KBP1
Column: 41375_2022_1508_MOESM1_ESM.xlsx-Supplementary_Table_1-Unnamed_545
Caption: Here, we first confirm that the upregulated genes of the RUNX**1**  Supplementary Tables 1 to 7

Genes (5): BANF1, CCND3, FBXO15, VAT1, WRAP53
Column: 41375_2022_1508_MOESM1_ESM.xlsx-Supplementary_Table_1-Unnamed_546
Caption: Here, we first confirm that the upregulated genes of the RUNX**1**  Supplementary Tables 1 to 7

Genes (5): CRIP1, PLCG1, PSEN1, PTPN23, RBSN
Column: 41375_2022_1508_MOESM1_ESM.xlsx-Supplementary_Table_1-Unnamed_547
Caption: Here, we first confirm that the upregulated genes of the RUNX**1**  Supplementary Tables 1 to 7

Genes (5): ANKRD12, CD300A, FANCG, NAA10, RPS6KB1
Column: 41375_2022_1508_MOESM1_ESM.xlsx-Supplementary_Table_1-Unnamed_548
Caption: Here, we first confirm that the upregulated genes of the RUNX**1**  Supplementary Tables 1 to 7

Genes (5): CCT6A, CKS1B, NXN, RFNG, ZNF497
Column: 41375_2022_1508_MOESM1_ESM.xlsx-Supplementary_Table_1-Unnamed_549
Caption: Here, we first confirm that the upregulated genes of the RUNX**1**  Supplementary Tables 1 to 7

Genes (5): CDK16, KSR1, NRL, RAD9A, TOM1
Column: 41375_2022_1508_MOESM1_ESM.xlsx-Supplementary_Table_1-Unnamed_550
Caption: Here, we first confirm that the upregulated genes of the RUNX**1**  Supplementary Tables 1 to 7

Genes (5): C5AR2, DNAJC1, GPS1, GTF2H3, PRRT2
Column: 41375_2022_1508_MOESM1_ESM.xlsx-Supplementary_Table_1-Unnamed_551
Caption: Here, we first confirm that the upregulated genes of the RUNX**1**  Supplementary Tables 1 to 7

Genes (5): ANTXR2, BLOC1S4, EIF2B4, IL17RA, PRAF2
Column: 41375_2022_1508_MOESM1_ESM.xlsx-Supplementary_Table_1-Unnamed_552
Caption: Here, we first confirm that the upregulated genes of the RUNX**1**  Supplementary Tables 1 to 7

Genes (5): ESYT2, ILF3, MLX, P2RY8, SRSF8
Column: 41375_2022_1508_MOESM1_ESM.xlsx-Supplementary_Table_1-Unnamed_553
Caption: Here, we first confirm that the upregulated genes of the RUNX**1**  Supplementary Tables 1 to 7

Genes (5): DDX11, FDPS, GDF6, IL17RA, MIDEAS
Column: 41375_2022_1508_MOESM1_ESM.xlsx-Supplementary_Table_1-Unnamed_554
Caption: Here, we first confirm that the upregulated genes of the RUNX**1**  Supplementary Tables 1 to 7

Genes (5): ASMTL, FBXO44, PCK2, RHBDD3, SLC37A1
Column: 41375_2022_1508_MOESM1_ESM.xlsx-Supplementary_Table_1-Unnamed_555
Caption: Here, we first confirm that the upregulated genes of the RUNX**1**  Supplementary Tables 1 to 7

Genes (5): ADD3, ATF6, CCDC18, DGKZ, PRKAG1
Column: 41375_2022_1508_MOESM1_ESM.xlsx-Supplementary_Table_1-Unnamed_556
Caption: Here, we first confirm that the upregulated genes of the RUNX**1**  Supplementary Tables 1 to 7

Genes (5): ACTN4, DOCK9, IGFLR1, MPZL3, TMTC4
Column: 41375_2022_1508_MOESM1_ESM.xlsx-Supplementary_Table_1-Unnamed_557
Caption: Here, we first confirm that the upregulated genes of the RUNX**1**  Supplementary Tables 1 to 7

Genes (5): CRNKL1, HNRNPF, RPS2, SIRT7, WBP2
Column: 41375_2022_1508_MOESM1_ESM.xlsx-Supplementary_Table_1-Unnamed_558
Caption: Here, we first confirm that the upregulated genes of the RUNX**1**  Supplementary Tables 1 to 7

Genes (5): CCDC171, KLF16, PROX2, SEC31B, TBATA
Column: 41375_2022_1508_MOESM1_ESM.xlsx-Supplementary_Table_1-Unnamed_559
Caption: Here, we first confirm that the upregulated genes of the RUNX**1**  Supplementary Tables 1 to 7

Genes (5): CXCR5, LTN1, RAPGEF3, TOB1, ZNF446
Column: 41375_2022_1508_MOESM1_ESM.xlsx-Supplementary_Table_1-Unnamed_560
Caption: Here, we first confirm that the upregulated genes of the RUNX**1**  Supplementary Tables 1 to 7

Genes (5): ALDH3B1, CORO1C, TIAL1, VGF, YWHAG
Column: 41375_2022_1508_MOESM1_ESM.xlsx-Supplementary_Table_1-Unnamed_561
Caption: Here, we first confirm that the upregulated genes of the RUNX**1**  Supplementary Tables 1 to 7

Paper: PMC8885404 (part 7 of 7)
